Paper: PMC9360490
Gene lists read by software from the paper's tables and supplementary files (Rummagene). Names were converted to human gene symbols, whatever the organism studied; row order is not kept.

Column: Table_2.xlsx-Univariate_Cox_regression-Hub_genes
Caption: conducted by the univariate Cox regression analysis, finally identifying 62 OS-related hub genes ( **Supplementary Table 2**)  Click here for additional data file
Genes (55): ABCC9 ADAMTS12 AHNAK2 BCHE BEND6 CALU CCNT2 CD99 CERCAM CLK1 CMKLR2 COLQ CPT1B CUEDC1 CYTH3 DGKB DKK3 ECM1 EMP1 F2RL2 FGF16 FLNC FLRT2 FN1 GAP43 GAS6 GLI2 HSPB7 IP6K2 LAMA2 LTBP1 LUC7L MAP1B MXRA7 OSBPL10 P4HA3 PCDH10 PLA2G6 PLS3 PMEPA1 PNISR POGLUT3 PRICKLE1 PTGER3 PTGIS RSRP1 RUNX2 SCN7A SETBP1 SLITRK3 SVIL TLL1 TPST1 TTLL3 UCHL1

Column: Table_1.xlsx-black_module-Genes
Caption: modules were selected as the hub genes correlated with OS of BC patients ( **Supplementary Table 1**)  Click here for additional data file
Genes (73): ADAT2 AGER AMT ATG16L2 ATXN7L2 CARF CATSPER2 CCDC146 CCNL2 CCNT2 CEP290 CES4A CFAP44 CLHC1 CLK1 COLQ CPT1B CSAD D2HGDH DOP1A DYNLT2 ECHDC2 EME2 FAM219B FCHSD1 GOLGA6L10 GOLGA6L9 GOLGA8A GOLGA8B GTF2IRD2 GTF2IRD2B HDAC10 IP6K2 JMJD7-PLA2G4B KCNAB3 LMNTD2 LPIN3 LUC7L MAPK8IP3 MATCAP1 MST1 MZF1 NEIL1 NKTR NSUN6 OGT OVGP1 PCGF3 PGPEP1 PJVK PLA2G6 PLXNB1 PNISR PRICKLE4 PRR22 PTP4A1 PYROXD2 RSRP1 SERINC4 SGSM2 SH2B1 SLC23A3 SRSF5 STK36 STRC TBC1D3 TBC1D3B TBC1D3H TMEM178A TSNAXIP1 TTLL3 ZNF276 ZNF692

Column: Table_1.xlsx-blue_module-Genes
Caption: modules were selected as the hub genes correlated with OS of BC patients ( **Supplementary Table 1**)  Click here for additional data file
Genes (601): ABCC9 ABL1 ACAN ADAM12 ADAMTS10 ADAMTS12 ADAMTS14 ADAMTS16 ADAMTS2 ADAMTS3 ADAMTS4 ADAMTS6 ADAMTSL1 ADCY9 ADGRA2 ADORA1 ADRA1D AEBP1 AFAP1 AFAP1L2 AHNAK2 AKAP12 AKT3 ALDH1L2 ALPK2 AMOTL1 AMPH ANGPT1 ANGPTL2 ANK2 ANKH ANOS1 ANTXR1 ANXA6 APCDD1L APLNR ARHGAP20 ARHGAP24 ARHGEF10 ARMC9 ARMH4 ARSI ART4 ASPN ATP10A ATP8B2 AVPR1A BACE1 BAG2 BEND6 BGN BICC1 BMP1 BMP8A BNC2 BPI C11orf96 C1QTNF1 C1QTNF2 C1QTNF6 C5orf46 CACNA2D1 CADPS CALB2 CALD1 CALHM5 CALU CAMK2A CAVIN1 CAVIN3 CCDC102A CCDC102B CCDC110 CCDC125 CCDC8 CCDC80 CCIN CCL11 CCN1 CCN2 CCN4 CD200 CD248 CD93 CD99 CDH11 CDH2 CDK14 CDX1 CEP112 CERCAM CFL2 CHN1 CHRD CHST1 CHST3 CHST6 CHSY3 CLDN14 CLEC11A CLIC4 CLSTN2 CMKLR2 CMTM3 CNN3 CNPY4 COL10A1 COL11A1 COL12A1 COL13A1 COL14A1 COL15A1 COL16A1 COL18A1 COL1A1 COL1A2 COL3A1 COL4A1 COL4A2 COL5A1 COL5A2 COL5A3 COL6A1 COL6A2 COL6A3 COL6A6 COL8A1 COL8A2 COLEC12 COMP COPZ2 CPEB1 CPXM1 CRISPLD2 CSMD2 CST2 CTHRC1 CTSK CUEDC1 CXCL12 CYBRD1 CYS1 CYTH3 CYTL1 DAAM2 DACT1 DCHS1 DCLK1 DCLK3 DCN DDIT4L DDR2 DIO2 DIPK1C DKK2 DKK3 DNAJB5 DNAJC12 DNM1 DOK5 DPT DPYSL2 DPYSL3 DRP2 DSEL EBF3 ECM1 ECM2 EDNRA EFEMP2 EHD2 ELMOD1 EMILIN1 EMP1 EMP3 ENOX1 ENPEP ENPP1 ENTPD1 EPDR1 EPHA3 EPYC ETV1 EVA1A EYA1 F2R F2RL2 F2RL3 FAM180A FAM20C FAP FBLN2 FBN1 FBXL7 FBXO17 FBXO32 FERMT2 FGF1 FGF14 FGF16 FGF5 FGFR1 FIBIN FILIP1L FKBP10 FLNA FLRT2 FMO1 FMOD FN1 FNDC1 FNDC4 FSTL1 FSTL3 FZD8 GADD45B GALNT15 GAP43 GAS1 GAS6 GAS7 GASK1B GATA6 GDF10 GDF5 GEM GFPT2 GGT5 GJA5 GJC1 GLI2 GLIS1 GLIS2 GLIS3 GLT8D2 GNB3 GPC6 GPX8 GREM1 GRIA3 GRID1 GRIP2 GRK5 GRP GSN GUCA1A GUCY1A1 GUCY1B1 GULP1 GXYLT2 HABP4 HAPLN4 HAS1 HECW1 HEPH HEYL HGF HHIPL1 HIC1 HOMEZ HS3ST3A1 HSPA12A HTR2A HTRA1 HTRA3 IGDCC4 IGFBP5 IGFL2 IGFL3 IGLON5 IL11 IL1R1 INHBA INSYN2A INSYN2B ISLR ISLR2 ITGA1 ITGA11 ITGA5 ITGB3 ITGBL1 JAM2 JAM3 JCAD KANK4 KCNA1 KCNA6 KCNE4 KCNJ12 KCNJ8 KCNK2 KCNT2 KDELR3 KERA KIAA1614 KIAA1755 KIF26A KIFC3 KIRREL1 KLF17 KLF9 KLHL38 KLHL4 KLK4 LAMA1 LAMA2 LAMA4 LAMP5 LATS2 LAYN LBH LEF1 LGALS1 LGI2 LHFPL6 LIMS3 LOX LOXL2 LOXL4 LPAR4 LPL LRRC15 LRRC32 LRRC55 LTBP1 LTBP2 LUM LY6H LZTS1 MAGEL2 MAP3K20 MAP4K4 MCAM MEDAG MEF2C MFAP2 MFAP5 MFGE8 MFRP MICAL2 MKX MMD MMP11 MMP16 MMP3 MN1 MOV10L1 MOXD1 MRC2 MSC MTCL3 MXRA5 MXRA7 MXRA8 MYADM MYH10 MYH8 MYOZ3 NAV3 NBL1 NCAM2 NCS1 NES NEXN NGF NID1 NID2 NKAIN4 NLRP12 NNMT NOS3 NPR1 NREP NRP2 NT5DC3 NTM NTMT2 NTN1 NTNG2 NUAK1 OLFML1 OLFML2A OLFML2B OLFML3 OMD OPCML OSBPL10 P3H1 P3H3 P3H4 P4HA3 PALLD PCBP3 PCDH18 PCDH7 PCDHGA12 PCDHGA9 PCOLCE PCSK5 PDGFC PDGFRA PDGFRB PDGFRL PDIA5 PDLIM2 PDLIM7 PDPN PEA15 PGM2L1 PI15 PITX3 PLAAT5 PLPP4 PLPP7 PLS3 PLSCR4 PLXDC1 PLXNA4 PMEPA1 PMP22 PNMA8A PNMA8B PODNL1 POGLUT2 POGLUT3 POPDC1 POSTN PPEF1 PPFIA2 PRICKLE1 PRICKLE2 PRKG1 PRND PROS1 PRPH2 PRR16 PRRG3 PRRX1 PRRX2 PTGER3 PTGFR PTGIR PTPRD PTPRN PURG PXDN RAB3IL1 RADIL RAMP3 RARRES2 RASD2 RASGRF2 RASSF8 RASSF9 RBMS3 RBP1 RBP7 RCAN1 RCN3 RCVRN RECK REM1 RFLNA RFLNB RFX8 RGMA RGS2 RGS4 RHOJ RIPOR3 RNF212 ROR2 RORA RRAD RSPO3 RTL3 RTN4RL2 RUNX1T1 RUNX2 RUSC2 S1PR1 S1PR3 SAMD14 SCARF2 SCD5 SCG2 SCG5 SCN1B SCN2B SCT SDC2 SEC24D SELENOM SEMA3A SERPINF1 SETBP1 SFRP2 SFRP4 SGCD SGCE SGCG SGIP1 SGMS2 SH3RF3 SLC16A2 SLC19A3 SLC22A3 SLC24A3 SLC30A4 SLC39A14 SLIT2 SMIM3 SNAP25 SORBS3 SORCS2 SOX11 SPARC SPON1 SPON2 SRPX SRSF12 SSC5D ST3GAL2 ST6GALNAC5 STARD13 STK32B STMN3 STRA6 STXBP1 SUGCT SULF1 SULF2 SUSD2 SV2B SVEP1 SVIL SYDE1 SYNDIG1 TAFA1 TAMALIN TBXA2R TCEAL7 TCF4 TCF7L1 TGFB1I1 TGFB2 TGFB3 TGFBR1 THBS1 THBS2 THPO THY1 TIAM2 TIE1 TIMP2 TLL1 TM6SF2 TMEM121 TMEM130 TMEM158 TMEM169 TMEM200A TMEM200B TNC TNFAIP6 TNFRSF12A TNFRSF19 TNFSF4 TNN TPM1 TPST1 TRAM2 TRPC1 TRPC4 TSHZ3 TSPAN11 TUBA1A TWIST1 TWIST2 UBE2QL1 UBTD1 UCHL1 UNC5C VASN VAT1L VCAN VIM VSTM4 WNT2 WWC3 WWTR1 XYLT1 ZBTB46 ZEB1 ZEB2 ZFHX4 ZFPM2 ZNF469 ZNF521 ZPLD1

Column: Table_1.xlsx-yellow_module-Genes
Caption: modules were selected as the hub genes correlated with OS of BC patients ( **Supplementary Table 1**)  Click here for additional data file
Genes (222): AARD ABCB5 ABI3BP ACOX2 ACTA2 ACTC1 ACTG2 ADAM33 ADAMTSL3 ADARB1 ADCY2 ADGRD1 ADRB3 AKAP6 ALDH1B1 ANGPTL1 ANKRD53 AOC3 APBB1 ASB5 BCHE BOC C14orf180 CACNA1C CCL14 CDO1 CDON CGNL1 CH25H CHRDL1 CHRDL2 CILP CLDN11 CLIP3 CMA1 CNN1 CNRIP1 CPA3 CPED1 CPXM2 CRYAB CSDC2 CTSG CYP21A2 CYP46A1 DACT3 DCLK2 DENND2A DES DGKB DHH DIO3 DIRAS1 DIRAS3 DIXDC1 DMD EBF1 EML1 F7 FBLN5 FGF2 FGF7 FHL1 FILIP1 FLNC FOXF1 FXYD6 GALNT16 GALNT17 GATA5 GLP2R GNAL GNAO1 GNAZ GNG11 GPR162 GPR88 GRIK5 GSTM5 HAND2 HDC HIF3A HLF HPSE2 HSD17B6 HSPA12B HSPB2 HSPB6 HSPB7 IGF1 IRAG1 ITGA7 JPH2 KANK2 KCNH2 KCNK3 KCNMB1 KCNS2 LEFTY2 LIMS2 LMCD1 LMOD1 LRCH2 LRFN5 MAMDC2 MAOB MAP1A MAP1B MEOX2 MFAP4 MGP MMP23B MRGPRF MSRB3 MYH3 MYL9 MYLK MYOZ2 NAP1L3 NCALD NCAM1 NECAB1 NEGR1 NEURL1 NKAPL NRXN1 NRXN2 NTNG1 NXPH3 ODAD2 OGN OLFM1 OR51E2 P2RX1 PABPC5 PCDH10 PDE1A PDE5A PDLIM3 PDZRN3 PDZRN4 PENK PGM5 PKDCC PKIG PLA2G5 PLN PLP1 PODN POPDC2 PRDM6 PRELP PRPH PRSS35 PRUNE2 PTGIS PYGM RAB23 RASL12 RBFOX3 RBM24 RBPMS2 REEP1 REEP2 RELN RGS22 RNF112 RNF150 RSPO1 RSPO2 SBSPON SCARA3 SCN7A SCRG1 SELE SFRP1 SGCA SHISAL1 SLC2A4 SLC7A3 SLC8A3 SLITRK3 SMIM10 SMOC2 SNED1 SOBP SOD3 SORBS1 SORCS1 SOX10 SPEG STON1 SYNM SYPL2 TAFA5 TAGLN TBX5 TDRD10 THBS4 THRA TMEM100 TMEM229A TMEM240 TMEM35A TMEM59L TMOD1 TNS1 TNXB TPM2 TPO TPSAB1 TPSB2 TRIM63 TRPC3 TSPAN2 TYRP1 VIT VTN WNT9B WSCD1 XPNPEP2 ZCCHC24

Column: Table_1.xlsx-brown_module-genes
Caption: modules were selected as the hub genes correlated with OS of BC patients ( **Supplementary Table 1**)  Click here for additional data file
Genes (231): ABCD2 ACAP1 ADORA2A AICDA AKAP5 ANKRD55 ANXA2R ARHGAP15 ARHGAP30 ARHGAP45 ARHGAP9 ARRDC5 BATF2 BFSP2 BIN2 BIRC3 BLK BTK BTLA BTN2A2 CARMIL2 CCDC141 CCL19 CCL25 CCL5 CCR4 CCR5 CCR8 CD19 CD2 CD22 CD247 CD27 CD37 CD38 CD3E CD48 CD5 CD52 CD6 CD69 CD7 CD79A CD79B CD83 CD8A CFP CHRNA6 CIBAR2 CLEC17A CLEC4C CNR2 CORO1A CPNE5 CR2 CRTAM CST7 CTLA4 CXCL10 CXCL11 CXCL13 CXCL9 CXCR3 CXCR4 CXCR5 CXCR6 CXorf65 CYTIP DENND3 DERL3 DNASE1L3 DOCK2 DOK3 DPF3 EOMES EVI2B FCER2 FCRL1 FCRL2 FCRL3 FCRL4 FCRL5 FCRL6 FDCSP FLT3 FNBP1 FOXP3 FUT7 GBP1 GBP5 GFI1 GPR171 GPR174 GPR65 GRAP2 GTSF1L GZMB GZMM HEATR9 HHEX HLA-B HLA-C HLA-DOB ICOS IFNG IKZF1 IL10RA IL12RB1 IL18R1 IL21R IL22RA2 IL2RB IL2RG IL5RA INSM1 IRF4 ITGAD ITGAL ITK ITM2A JAK3 JAKMIP1 JAML JCHAIN JSRP1 KCNA3 KIR2DL1 KIR3DL2 KMO LAG3 LAIR2 LAX1 LCK LCN10 LGALS2 LRRN3 LTA LTB LTF LY9 LYL1 MAP3K14 MAP4K1 MCOLN2 MEI1 MEOX1 MS4A1 MYO1G MYO7A NCR1 NCR3 NKG7 NLRC3 NLRC5 NUGGC P2RX5 P2RY10 P2RY8 PARVG PAX5 PDCD1 PIM2 PLA1A PLA2G2D PNOC POU2AF1 POU2F2 PPP1R16B PRF1 PSMB9 PTPN22 PTPN7 PTPRC PTPRCAP RASAL3 RASGRP1 RASGRP2 RGS13 RHOH RIPOR2 RTP5 SASH3 SERPINA9 SH2D1A SH2D2A SHISAL2A SIT1 SLA2 SLAMF1 SLAMF6 SLC18A1 SLC25A45 SMTNL1 SPIB SPN SPNS3 SSTR3 STAC3 STAP1 STAT4 SYTL3 TAGAP TAP1 TAP2 TBC1D10C TBX21 TCL1A THEMIS TIFAB TIGIT TLDC2 TLR10 TMC8 TNFRSF13B TNFRSF17 TOX TRABD2A TRAF1 TRAF3IP3 TSHR TTC24 UBASH3A UBD WARS1 WAS WDFY4 ZAP70 ZBP1 ZBTB32 ZC3H12D ZNF80

Column: Table_1.xlsx-red_module-genes
Caption: modules were selected as the hub genes correlated with OS of BC patients ( **Supplementary Table 1**)  Click here for additional data file
Genes (173): ABAT ACAA1 ACOXL ACP6 ACSBG1 ACSL5 ACSM6 ACVR2A ADAD2 ADIRF ALOX5 ARFGEF3 ARHGEF10L ASCC2 ATF7IP2 ATL3 ATOSA ATP8B1 BAIAP3 BCAS1 BCKDHB BEND5 BHLHE41 BMP3 BTBD16 BTG2 CAB39L CAPN9 CAPS CBY2 CCSER1 CLCF1 CRACR2B CTSE CTSH CYP2C8 CYP2J2 CYP3A5 CYP4B1 CYP4F12 CYP4F22 DACH2 DEGS2 DENND2D DHRS2 DNAJA4 DTX4 DYRK1B ENTPD3 EPS8L1 F3 FAM174B FRY FUCA1 FUT3 FXYD3 GLOD5 GOLT1A HID1 HMGCS2 HPGD HS3ST5 HSD17B2 IDH1 IFT140 IFT27 IKZF2 IL9R INA ISYNA1 KRT19 KRT7 KRTAP5-10 KRTAP5-7 KRTAP5-8 KRTAP5-9 LARGE1 LDLRAD3 LIMCH1 LIPE LNX1 LRFN2 MAML3 MFAP3L MGST2 MMEL1 MSANTD3 MYO1B NADSYN1 NPAP1 NPAS2 OR13A1 PACRG PADI3 PATZ1 PCP4L1 PCSK9 PDE10A PERM1 PHGR1 PHLDB3 PIK3C2B PLEKHA6 PLEKHA7 PLIN5 POF1B POLR3G PPARG PPFIBP2 PRR15 PRXL2B PSCA PUM3 RAB15 RNF128 S100A6 SERPINB1 SIDT1 SIGLEC15 SLC14A1 SLC16A1 SLC5A7 SNX31 SORL1 SOX9 SPAG4 SRC ST3GAL5 STK17A TBX3 TEKT5 THEM6 THRB TMC7 TMEM134 TMEM51 TMEM63A TMT1A TNFAIP2 TOX3 TRAK1 TSPAN12 TST VILL VSIG2 WSCD2 ZBTB7C ZNF10 ZNF100 ZNF177 ZNF211 ZNF223 ZNF253 ZNF266 ZNF320 ZNF429 ZNF43 ZNF440 ZNF443 ZNF493 ZNF506 ZNF552 ZNF558 ZNF561 ZNF600 ZNF682 ZNF708 ZNF711 ZNF737 ZNF763 ZNF816 ZNF846 ZNF91

Column: Table_1.xlsx-turquoise_module-genes
Caption: modules were selected as the hub genes correlated with OS of BC patients ( **Supplementary Table 1**)  Click here for additional data file
Genes (918): A1BG ABCA5 ABHD17C ABI3 ABLIM2 ACAT1 ACOT9 ACP5 ACTB ACTBL2 ACTN1 ADA ADAM19 ADAMDEC1 ADAMTSL4 ADAP2 ADCY7 ADGRE1 ADGRE2 ADGRE3 ADGRF1 ADGRG3 ADORA3 ADPRH AGR2 AHR AIF1 AK1 ALDH1A1 ALDH2 ALDH4A1 ALOX5AP AMOTL2 AMZ1 ANKRA2 ANKRD29 ANPEP ANXA1 ANXA13 ANXA5 AOAH AOX1 AP1G2 AP1S2 APBB1IP APOC1 APOC2 APOE AQP9 ARHGAP22 ARHGAP31 ARHGAP32 ARHGAP4 ARHGEF19 ARID5A ARL4C ARRB2 ARSJ ASAP1 ASGR2 ATP2C2 ATP6V0D2 ATP8B4 AXL AZU1 B4GALNT1 BACH2 BATF3 BCAT1 BCL2A1 BDKRB1 BDKRB2 BEST1 BICDL2 BIN1 BIRC7 BMAL2 BMP2K BNC1 C10orf95 C17orf100 C19orf38 C1QA C1QB C1QC C1R C1S C1orf162 C1orf216 C1orf54 C2 C20orf141 C3AR1 C4A C5AR1 C5AR2 C5orf58 CACNA1E CADM3 CAMK1 CAMK1G CAPN13 CAPN14 CASKIN1 CASP5 CAV1 CAV2 CBR4 CCBE1 CCDC170 CCDC88A CCL13 CCL18 CCL2 CCL21 CCL23 CCL24 CCL26 CCL3 CCL4 CCL4L1 CCL7 CCL8 CCNG2 CCR1 CCR2 CD109 CD14 CD163 CD180 CD1D CD209 CD226 CD244 CD274 CD28 CD300A CD300C CD300E CD300LB CD300LF CD33 CD46 CD53 CD70 CD72 CD80 CD82 CD84 CD86 CDA CDC50B CDH26 CDK6 CEACAM21 CEACAM4 CEBPE CERKL CFAP53 CFAP68 CFB CFI CHADL CHI3L1 CHI3L2 CHIT1 CHMP4C CHP2 CHST11 CHST12 CHST13 CHST15 CHST7 CIITA CIROZ CLC CLCA4 CLCN3 CLEC10A CLEC4A CLEC4D CLEC4E CLEC4G CLEC5A CLEC6A CLEC7A CLIC2 CLIC5 CLMP CMKLR1 CNKSR1 CNTLN COL23A1 COL9A1 COLGALT1 COMT COPRS CORO1C COXFA4L3 CPA4 CPVL CR1 CR1L CREB5 CREM CRHBP CRIP1 CRYBB1 CSF1 CSF1R CSF2 CSF2RA CSF2RB CSF3 CSGALNACT1 CTSB CTSL CTSZ CXCL16 CXCL2 CXCL3 CXCL5 CYBB CYP1B1 CYP26B1 CYP27A1 CYP4F2 CYRIA CYTH4 DAB2 DAZ1 DAZL DCSTAMP DEGS1 DENND1A DENND5A DENND5B DEPDC7 DIPK1A DMRT3 DNAJC5B DOCK10 DOCK11 DOCK4 DOK2 DPEP1 DPP4 DQX1 DRAM1 DSE DTWD2 DTX1 DYNLT5 DYRK3 DYSF EBI3 EEF1A2 EFEMP1 EGR1 EGR2 EGR3 EHD1 EID2B EID3 EIF5A2 ELAVL4 ELMO1 ENPP3 EPB41L2 EPB41L3 EPHB2 EPSTI1 ERBB3 ESRP2 EVA1C EVI2A F13A1 FAAH FADS3 FAIM2 FAM124A FAM13A FAM162A FAM167A FAM20A FAM3D FAM43A FAM78A FBLN7 FBXO10 FBXW5 FCAR FCER1G FCGR1A FCGR2A FCGR2B FCGR2C FCGR3A FERMT3 FFAR3 FGFR3 FGL2 FKBP5 FLI1 FLVCR2 FMNL1 FMNL2 FMNL3 FMO2 FOLR2 FOLR3 FOXA1 FOXH1 FOXQ1 FPR1 FPR2 FPR3 FSD1L FSTL4 FYB1 FYN G0S2 GAB3 GABARAPL1 GAL3ST4 GALE GALNT10 GBGT1 GCNT1 GDPD2 GDPD5 GFOD1 GFRA2 GGT6 GGTA1 GIMAP1 GIMAP4 GIMAP5 GLIPR1 GLIPR2 GLT1D1 GNA12 GNB4 GNG2 GNG4 GNGT2 GPBAR1 GPNMB GPR132 GPR141 GPR15LG GPR176 GPR183 GPR34 GPR68 GPR84 GPRC5C GPX2 GRHL1 GYPC GYPE HACD1 HAPLN3 HAS2 HAVCR2 HCK HCLS1 HCST HDAC9 HEG1 HERC5 HES1 HEXIM1 HIVEP3 HK3 HLA-DMA HLA-DMB HLA-DOA HLA-DPA1 HLA-DPB1 HLA-DQA1 HLA-DQA2 HLA-DQB1 HLA-DQB2 HLA-DRA HLA-DRB1 HLA-DRB5 HMGA2 HMOX1 HOXB3 HPGDS HPSE HS3ST2 HS3ST3B1 HS6ST3 HSD11B1 HSD3B7 HYCC1 ICAM1 ICAM4 ID1 IFFO1 IFI30 IFI6 IFIT1 IFIT2 IFITM1 IFITM2 IFITM3 IGF2BP2 IGFLR1 IGSF21 IGSF6 IL10 IL12RB2 IL13RA1 IL15RA IL1R2 IL20RA IL24 IL27 IL27RA IL2RA IL31RA IL32 IL34 IL4I1 IL6 IL7R INSRR IQGAP2 IRF8 ITGA4 ITGA9 ITGAM ITGAX ITGB2 ITPR2 ITPRIP ITPRIPL1 IYD JAZF1 JDP2 KATNAL1 KCNA2 KCNAB2 KCNE1 KCNG2 KCNJ5 KCNK13 KCNMA1 KCNN3 KCNQ5 KIF17 KIF19 KIRREL2 KLF10 KLF5 KLHL31 KLHL5 KLHL6 KLRD1 KRT81 KRTCAP3 L1CAM L3MBTL1 LAIR1 LAMP3 LAP3 LAPTM5 LAT2 LCP2 LGALS12 LILRA1 LILRA2 LILRA3 LILRA5 LILRA6 LILRB1 LILRB2 LILRB3 LILRB4 LILRB5 LIMD1 LIX1L LOXL3 LPA LRATD1 LRIG1 LRP5 LRRC2 LRRC25 LRRK2 LST1 LY86 LY96 LYN LYPD6B LYZ MAFB MAMLD1 MAOA MAP1LC3C MAP7 MAP7D3 MAPK10 MAPRE2 MARCO MATK MCEMP1 MCHR1 MCUB MDGA1 MECOM MELTF MFNG MICB MIPOL1 MMP25 MMP8 MMP9 MNDA MOB3B MPEG1 MPO MPP1 MRAS MRC1 MRO MS4A14 MS4A4A MS4A6A MS4A7 MSN MSR1 MT1A MT1E MT1G MT1H MT1M MT1X MT2A MUC2 MYBPH MYO1F MYO5A NACC2 NCF1 NCF2 NCKAP1L NEFH NEK6 NELL1 NFAM1 NFATC1 NFE2 NFIL3 NFIX NGFR NHSL3 NIBAN1 NINJ2 NLRC4 NLRP3 NMT2 NMUR1 NOD2 NOTCH2 NPC1 NR4A3 NRP1 NRROS NT5E NTRK1 NUAK2 NUCB2 NUPR1 OGFRL1 OLR1 OPTN OR5M11 OSBPL6 OSCAR OSM OSMR OTOA OTUD1 OVOL1 OXCT1 OXGR1 P2RX7 P2RY14 P2RY6 PADI2 PAEP PALD1 PALM2AKAP2 PAPPA PAPSS2 PARVB PCDH9 PCOLCE2 PCSK1 PDCD1LG2 PDE4B PDE4DIP PEAK3 PGAP1 PICK1 PIK3AP1 PIK3CD PIK3CG PIK3R5 PIK3R6 PILRA PIP4K2A PIPOX PKD2L1 PLA2G4C PLA2G4F PLA2G7 PLAAT4 PLAU PLAUR PLCB2 PLCD3 PLCL1 PLCL2 PLEK PLEKHA4 PLEKHH1 PLEKHH3 PLEKHO1 PLEKHO2 PLK2 PLXNC1 PLXND1 PNMA1 POMC POU6F1 PPIP5K1 PPM1J PPP1R18 PPP1R9A PRAM1 PRDM1 PRR5L PRXL2A PRXL2C PTCRA PTGDR PTGDS PTGER2 PTGS1 PTPRJ PTPRR PTX3 QSOX1 RAB25 RAB31 RAB33A RAB42 RAI1 RAMP1 RAPGEF1 RAPGEFL1 RASA3 RASGEF1B RASGRF1 RASGRP4 RASSF1 RASSF4 RCSD1 RELL1 RELT RENBP RETN RFTN1 RGS1 RGS10 RGS18 RGS20 RGS9 RHOF RNASE1 RNASE2 RNASE3 RNASE6 RNF19B RORB RRAGC RSAD2 RTN1 RUBCNL RUNX3 RXRA S100A10 S100B S100P S1PR2 SAA1 SAA2 SACS SAMD10 SAMD12 SAMHD1 SAMSN1 SARDH SCIMP SDS SECTM1 SELPLG SEMA3F SEMA4G SEMA6A SERPINA1 SERPINA3 SERPINB9 SERPINE2 SERPINF2 SERPING1 SGCB SGPP1 SGTB SH2B3 SH2D4A SH3KBP1 SH3YL1 SHE SHH SHOX2 SIGLEC1 SIGLEC10 SIGLEC12 SIGLEC7 SIGLEC9 SIRPA SIRPB1 SIRPB2 SLA SLAMF8 SLC11A1 SLC12A8 SLC15A1 SLC15A3 SLC16A10 SLC17A9 SLC1A4 SLC22A16 SLC22A5 SLC24A4 SLC26A1 SLC26A5 SLC2A14 SLC2A3 SLC2A5 SLC31A2 SLC35E2B SLC39A12 SLC39A8 SLC41A2 SLC43A3 SLC44A3 SLC45A3 SLC47A1 SLC4A8 SLC6A8 SLC6A9 SLC7A7 SLC8A1 SLC9B2 SLCO2B1 SLCO5A1 SLFN11 SLITRK2 SLITRK6 SMAD6 SMCO2 SMCO4 SNAI1 SNTG1 SNX10 SNX20 SNX8 SOCS1 SOCS3 SOD2 SPATC1 SPECC1 SPHK1 SPI1 SPP1 SPRED2 SRCIN1 SRGN SRMS SSH3 SSTR2 ST3GAL6 ST6GAL1 ST6GALNAC4 ST8SIA1 STAB1 STAC STARD8 STEAP1B STEAP4 STK17B STOM STX11 STX1B STX2 SURF4 SUSD3 SUSD6 SYNE3 SYNGR3 SYNPO SYT11 SYTL1 TASL TBX6 TBXAS1 TCN2 TCP11L1 TDO2 TEAD4 TENM2 TENT5B TFAP2B TFEC TGFBI TGM2 THEMIS2 TIMP1 TIPE2 TIPE3 TLR1 TLR6 TLR7 TLR8 TM4SF19 TM6SF1 TMC4 TMCC3 TMEM131L TMEM150B TMEM154 TMEM176A TMEM176B TMEM255A TMEM26 TMEM52B TNFAIP3 TNFRSF18 TNFRSF1B TNFRSF21 TNFRSF4 TNFRSF6B TNFRSF8 TNFRSF9 TNFSF12 TNFSF12-TNFSF13 TNFSF13B TNFSF8 TNIP3 TNK1 TOX2 TRAPPC3L TREM1 TREM2 TREML2 TRERF1 TRIM2 TRIM36 TRIM47 TRPS1 TRPV2 TSGA10 TSPAN14 TSPAN4 TTC7A TTYH2 TUBB2A TUBB6 TXLNB TYMP TYROBP UAP1L1 UBE2E2 UGT1A1 UGT1A3 UGT2B28 UNC5A VASH1 VCAM1 VEGFA VEGFC VENTX VMO1 VNN1 VSIG4 VSTM1 WIPF1 WNT5B WNT7B WT1 XIRP1 YWHAH ZBED2 ZDHHC14 ZMYND15 ZMYND8 ZNF33B ZNF385B ZNF396 ZNF436 ZNF804A

Column: Table_1.xlsx-green_module-genes
Caption: modules were selected as the hub genes correlated with OS of BC patients ( **Supplementary Table 1**)  Click here for additional data file
Genes (206): ACADSB ACCS ACYP2 ADHFE1 AMY2B ANLN ARHGAP6 ATAD2 ATOH8 AUNIP AURKA AURKB BIRC5 BRCA1 BRIP1 C5orf34 C9orf40 CCNE2 CDC20 CDC25B CDC6 CDCA3 CDCA5 CDCA7 CDCA8 CDK2 CDK5R1 CDK5RAP2 CDKN3 CDT1 CENPA CENPF CENPI CENPO CEP128 CEP55 CHAF1B CHEK1 CIP2A CIRBP CKAP2L CKS1B CLSPN CTF1 CTPS1 CTSV DEK DEPDC1 DGLUCY DHCR24 DIAPH3 DISP1 DLGAP5 DPF1 DSC2 DSCC1 DSN1 DTL DYNC2I2 E2F1 ECT2 ELOVL5 EXO1 FANCB FANCC FARP2 FBXO43 FEN1 FHIT FIRRM FOXM1 GGH GINS1 GINS2 GINS4 GPR19 GPRIN1 GTF3C4 H2BC11 H3C14 HASPIN HELB HIGD1B HNMT IARS1 IDUA IMPA2 IPPK KCNQ1 KIAA1958 KIF14 KIF15 KIF18A KIF18B KIF23 KIF24 KIF2C KIF4A KIFC1 KLHL3 KPNA2 LHX2 MAD2L1 MCM10 MCM2 MCM4 MCM6 MCM8 MDC1 MELK MFHAS1 MKI67 MNS1 MPHOSPH9 MSH6 MTHFD2 MYBL1 MYBL2 NCAPG2 NCAPH NDC80 NEIL3 NEK2 NLN NPDC1 NRM NUF2 NUP155 NUP188 ORAI3 ORC1 OTX1 PAQR4 PDXP PHF19 PIMREG PKMYT1 PLK1 POC1A PPM1N PRC1 PRIM1 PRR11 PSAT1 PSIP1 PSMC3IP QSOX2 RACGAP1 RAD18 RAD51AP1 RAD54L RBL1 RFC4 RHEBL1 RMI1 RNASET2 RPL3 RPL34 RPL4 RRM2 RUMY1 RUMY2 RUMY4 SAC3D1 SACK1D SAPCD2 SGO1 SHCBP1 SHMT1 SKA1 SKA3 SLC9A7 SMC2 SMDT1 SMS SNX30 SPC24 STIL STMN1 STN1 STRIP2 SYNE2 TARS1 TCF19 TEX30 TK1 TLE5 TMEM38B TNFRSF14 TPT1 TPX2 TRIB3 TRIM44 TRIP13 TSPO TUBG2 TXNIP TYMS UBE2C USP1 WDHD1 WDR31 WDR62 WDR76 YBEY ZNF367

Column: Table_1.xlsx-grey_module-genes
Caption: modules were selected as the hub genes correlated with OS of BC patients ( **Supplementary Table 1**)  Click here for additional data file
Genes (1034): AASS ABCA1 ABCA10 ABCA3 ABCA4 ABCC3 ABCC4 ABCC5 ABCC6 ABCG1 ABO ABTB2 ACAA2 ACOT6 ACOT7 ACSL4 ACTN3 ACY1 ADAM23 ADAM28 ADD2 ADGRG1 ADGRG2 ADGRV1 ADM2 ADSS1 ADTRP AFAP1L1 AGAP4 AGMO AIF1L AIG1 AK5 AK8 AKAP7 AKNAD1 AKR1C2 ALDH1L1 ALDOA ALDOC ALPP ALS2CL ALX1 ANG ANGPT2 ANGPT4 ANKAR ANKRD13B ANKRD36 ANKRD36B ANKRD50 ANO9 ANXA10 ANXA3 APBA2 APLP1 APOC4 APOL1 APOL2 AQP12A AQP12B AQP3 ARAP3 AREG ARG2 ARHGAP28 ARHGAP29 ARHGEF16 ARHGEF26 ARHGEF37 ARMC12 ARRB1 ARRDC4 ARSD AS3MT ASAP2 ASGR1 ASIC1 ASIC3 ASIC4 ASIC5 ASPNAT ASRGL1 ATP10B ATP12A B3GALNT1 B3GNT8 B4GALNT2 B4GALNT3 BAALC BBOF1 BCAM BCAN BCAR3 BCL2 BDNF BEST3 BEX4 BFSP1 BHLHA15 BLCAP BMP5 BMP7 BMPR1B BPIFA2 BPIFB1 BPIFB2 BRINP2 BTF3 BTNL8 BTNL9 C10orf62 C10orf67 C12orf75 C17orf107 C1QL1 C1QL4 C1QTNF8 C1orf105 C1orf53 C1orf87 C2CD4A C2CD4B C2orf66 C5 C6orf118 C6orf15 C9orf152 CA12 CA9 CACNA1I CACNG4 CACNG6 CALML3 CAND2 CAPG CAPN8 CAPNS2 CARD11 CAVIN4 CBS CCDC185 CCDC9B CCL28 CCND1 CCT8L2 CD177 CD55 CDC42EP3 CDH12 CDH17 CDH19 CDH8 CDK18 CDKL2 CDKN2A CDKN2B CDR2L CEACAM19 CECR2 CENPP CFAP144 CFAP47 CFAP61 CHCHD10 CHGA CHRNA2 CHRNA9 CHRNE CISH CLCA2 CLDN19 CLDN20 CLDN6 CLDN9 CLEC2L CLIP2 CLMB CNGB1 CNGB3 CNIH3 CNTNAP2 CNTNAP3 COBLL1 COCH COL26A1 COL6A5 COLEC10 CORO6 COX7C COXFA4L2 CP CPA2 CPLX2 CPM CPN2 CRAT CRISPLD1 CRLF1 CRLF2 CRTAC1 CSRP2 CST6 CSTB CTH CTNNAL1 CTTNBP2 CXCR2 CXXC5 CYP2C18 CYP2C19 CYP2C9 CYP2U1 CYP4F11 CYP4F3 CYP4X1 CYP4Z1 CYP8B1 DAND5 DAPL1 DAW1 DBN1 DCBLD2 DDAH2 DEUP1 DGKA DGKH DHDH DHRS3 DHRS9 DLEC1 DLK2 DMBX1 DMGDH DNAH8 DNAJC22 DNAJC28 DOK7 DPM2 DPP10 DPYSL5 DRD2 DSC1 DSCAM DUOX1 DUOX2 DUOXA1 DUOXA2 DUSP14 DUSP6 DUSP8 DZIP1L EAF2 ECHDC3 EDA EDARADD EDN1 EEIG1 EFCAB12 EFNB1 EFS EGLN3 EGR4 EHD3 ELAVL2 ELFN2 ELMO3 ELOVL3 ELOVL4 ENAH ENKUR EPGN EPHB6 EPHX1 EPHX3 EREG ERN2 ESM1 ESR1 ESRRG ESYT3 ETNK2 EXOC3L4 F5 FAAH2 FABP3 FABP5 FABP6 FADS1 FAM110C FAM114A1 FAM117B FAM171A2 FAM178B FAM180B FAM181A FAM184A FAM221B FAM47C FAM81A FAT1 FAT2 FAT3 FBLN1 FBN2 FBN3 FBXO16 FCRLB FER1L6 FEZ1 FGD1 FGD5 FGD6 FGF11 FLACC1 FNDC5 FOXD1 FOXD3 FOXD4L1 FOXJ1 FOXL2NB FOXP2 FRMD5 FRMPD1 FSD1 FST FUOM FUT4 FXYD7 FZD2 GAB2 GABBR1 GABRP GADD45G GALK1 GALNT13 GALNT4 GALNT5 GALNT6 GARIN5A GCLM GCNA GDF1 GFRA3 GIP GIPR GJA3 GJB4 GJB5 GJD3 GKN1 GLRB GLYATL2 GNA14 GNAI1 GNAQ GNE GNPDA1 GNRH2 GOLGA7B GPA33 GPC3 GPR156 GPR157 GPR161 GPR37 GPR39 GPRC5B GPSM1 GPX7 GREB1 GRIN2C GRPR GSDMB GSTO2 GSTP1 GSTZ1 GTSF1 GYS2 H1-4 H2AC6 H2BC12 H4C14 H4C16 HAPLN1 HAS3 HCN2 HEBP2 HECTD2 HFM1 HHAT HIBCH HK2 HOGA1 HOPX HOXA1 HOXA11 HOXA9 HOXB1 HOXB13 HOXB2 HOXB4 HOXB5 HOXB6 HOXB7 HOXB8 HOXC13 HOXC4 HOXD1 HOXD13 HOXD3 HOXD4 HOXD9 HPD HPR HR HRCT1 HRK HS3ST1 HS6ST2 HSD17B3 HSF2BP HSPA6 HSPB3 HTR1D HTR3A HTR6 HUNK IBSP ICAM5 ICOSLG ID2 ID3 ID4 IFI27L1 IFNL1 IFT122 IGF2BP3 IGFBPL1 IGFN1 IGSF10 IL13RA2 IL17D IL17RD IL17RE IL1B IL20 IMPDH1 INAVA INKA1 INSC INTS6L IRGM IRS1 IRS4 IRX5 ITGA2B ITPKA ITPR1 IVL IZUMO4 JUN KALRN KCNB2 KCNE5 KCNG3 KCNH3 KCNH4 KCNJ4 KCNK12 KCNK9 KCNN2 KCTD11 KHDC1 KHK KIAA1210 KITLG KLF14 KLHL33 KLHL34 KLK1 KLK5 KLK6 KLK7 KLK8 KPLCE KREMEN2 KRT13 KRT15 KRT86 KRTAP5-3 KSR1 LAD1 LAMA5 LCN15 LCT LDB1 LDHAL6B LDHB LGALS3 LGSN LHX1 LHX6 LIFR LINGO3 LIPG LMO1 LMTK3 LMX1B LONRF1 LOXHD1 LPCAT4 LRAT LRGUK LRIT3 LRRC18 LRRC20 LRRC8A LRRN4 LTK LURAP1 LUZP2 LY6D LY75 LYZL6 MACROH2A2 MAGEA11 MAML2 MAMSTR MAN1A1 MAP10 MAP3K5 MAP6D1 MAPK8IP1 MAPK8IP2 MAST4 MATCAP2 MB MCC MCOLN3 MCTP2 MDFI ME1 MED22 MESP1 MESP2 MEST METRNL MEX3B MFSD2A MFSD6L MGAT1 MGAT4C MGLL MIA MKNK2 MLF1 MLPH MME MMP7 MOGAT2 MPIG6B MPP2 MPZL2 MRGPRE MROH6 MS4A3 MS4A8 MSI1 MST1R MTAP MTCL2 MUC16 MUC4 MYADML2 MYBPC1 MYBPC3 MYF6 MYH15 MYH2 MYL2 MYLK4 MYO15A MYO16 MYO1E MYORG MYPN MYRF MYT1 MYT1L NACA2 NALF2 NAT8 NAV2 NBPF3 NCEH1 NCKAP5 NDRG4 NECTIN1 NEDD9 NETO1 NEURL1B NEURL3 NEUROG2 NFATC2 NFIB NFIC NKAIN2 NKX2-5 NKX6-1 NLGN4X NLRP1 NME9 NMNAT2 NMNAT3 NMUR2 NNAT NOCT NOG NOS1 NPAS3 NPBWR1 NPNT NR1I3 NR4A1 NRCAM NRG1 NRGN NRTN NRXN3 NSG1 NSG2 NT5M NTF4 NUDT12 NUDT13 NUDT14 NUPR2 NWD1 NXNL2 OBSCN OCIAD2 OIT3 OLFM4 OR10AD1 OR11H12 OR1Q1 OR2A14 OR52L1 OR7A5 OR9K2 OSGIN2 OSR2 P2RX6 P4HA1 PAK3 PAK5 PAK6 PAQR5 PARM1 PATE2 PAX6 PBX3 PCDH8 PCDHB14 PCNX2 PCP2 PDE3B PDE4C PDZK1 PECR PEG10 PGAP4 PGBD1 PHEX PHGDH PHYHD1 PHYHIPL PI3 PIGZ PIP4P2 PITPNM2 PITX2 PIWIL2 PIWIL4 PKD1L2 PKIA PKN1 PKN3 PLA2G10 PLA2G4D PLAAT2 PLAAT3 PLAG1 PLCH2 PLCXD3 PLEK2 PLEKHG5 PLEKHG7 PLEKHN1 PLPPR1 PLXNB3 PNCK POLR2J3 POPDC3 POTEF POTEM PPFIA4 PPP1R3G PPP2R3A PRAC1 PRAC2 PRAG1 PRDM16 PRELID3A PRKAR2B PRKCG PRM2 PROM2 PROSER2 PRR29 PRSS1 PRSS21 PRSS3 PRTFDC1 PRTG PSD4 PSG1 PSG3 PSG4 PSG5 PSG6 PSG9 PSORS1C1 PTGDR2 PTH PTH2R PTK6 PTN PTPN13 PTPRS PTPRU PYCR1 PYGB PYGO1 PYY QPRT RAB30 RABGAP1L RAC3 RAET1L RARRES1 RASAL2 RASGEF1C RASL10B RASSF2 RASSF6 RBM11 RBM44 RD3 RDH8 RDM1 RDX REP15 RFK RFX7 RGS17 RGS6 RGS9BP RHBDL3 RHOD RIPK3 RIPK4 RLBP1 RNF125 RNF144A RNF144B RNF157 RNF222 ROPN1L RPH3AL RRAGD RTKN RTL1 RTN3 RTN4RL1 RUNDC3A RXFP3 S100A1 S1PR3 SACK1C SACK1F SALL4 SCAMP5 SCART1 SCG3 SCML2 SDC1 SDCBP2 SDR42E1 SELL SEMA4A SEMA4B SERINC2 SERPINB2 SERPINB7 SH2D3A SH2D5 SH3BP1 SHISA2 SHISA3 SHROOM2 SHROOM3 SIGLEC5 SIGLEC6 SIMC1 SIRT4 SLAIN1 SLAMF9 SLC16A6 SLC16A9 SLC18A2 SLC18B1 SLC1A3 SLC23A2 SLC24A1 SLC25A25 SLC25A27 SLC25A43 SLC25A52 SLC27A4 SLC28A3 SLC29A1 SLC2A1 SLC2A7 SLC2A9 SLC30A10 SLC30A3 SLC31A1 SLC35D4 SLC37A2 SLC38A2 SLC44A4 SLC44A5 SLC4A10 SLC4A11 SLC4A3 SLC5A12 SLC5A2 SLC6A12 SLC6A20 SLC7A1 SLC7A2 SLC7A4 SLC7A8 SLC9D1 SLITRK1 SLITRK5 SMAD3 SMAGP SMIM1 SMIM32 SMOC1 SMPX SNCA SNTB1 SNTN SNX29 SOAT1 SOCS2 SOST SOX15 SP5 SPACA4 SPACA9 SPAG17 SPATA20 SPATA6L SPDEF SPEF2 SPINK2 SPINK6 SPINK7 SPIRE1 SPMIP5 SPOCD1 SPRY2 SPTAN1 SPTBN2 SRARP SRGAP1 SRGAP2 SRPK3 SRPX2 SSC4D SSTR5 ST3GAL1 ST8SIA6 STAB2 STAC2 STAG3 STEAP1 STEAP3 STK32A STOML3 STON2 STXBP5L SULT1A1 SULT1A2 SULT1B1 SV2C SWSAP1 SYNDIG1L SYT12 SYT2 SYT4 SYT8 SYT9 TAFA2 TAGLN3 TAS1R3 TAS2R10 TAS2R3 TBC1D16 TBX1 TCF7 TCHH TCHHL1 TCN1 TDRD9 TDRKH TEAD1 TEAD2 TENT5D TESK2 TET1 TEX13A TEX14 TEX15 TFF1 TFF2 TFF3 TFR2 TKTL1 TLCD3B TLCD5 TM4SF1 TMCC2 TMEFF1 TMEM132A TMEM151A TMEM47 TMEM74B TMEM91 TMEM95 TMOD2 TMPRSS4 TNFRSF10B TNFRSF11B TNFRSF25 TNNI1 TNS4 TP63 TRAF2 TRIB2 TRIM46 TRIM6 TRIM7 TRIML2 TRIOBP TRPM3 TSKS TSKU TSPAN5 TSSK1B TTC7B TTLL6 TTLL7 TUBB2B TUBB3 TULP2 TXNDC17 TXNRD1 UAP1 UBAC1 UGT1A6 ULBP1 UNC13A UNC5CL UPK3BL1 UPP1 UROC1 USH2A USP2 VAV3 VEPH1 VIL1 VSTM2L VTCN1 VWA7 VWA8 VWC2L WDR38 WDR64 WDR72 WHRN WIF1 WNT10B WNT11 WNT3 XK XKR6 ZDBF2 ZDHHC19 ZFP3 ZFP42 ZG16B ZIC5 ZKSCAN7 ZNF132 ZNF257 ZNF287 ZNF296 ZNF300 ZNF311 ZNF385A ZNF432 ZNF502 ZNF608 ZNF626 ZNF655 ZNF792 ZSCAN4 ZYG11A
